Paper: PMC12022341 (part 2 of 2)
Source: Rummagene, which extracts columns of genes from supplementary tables. Genes are given as human symbols even where the study used another organism, and not in the table's order.

Column: 41467_2025_59283_MOESM3_ESM.xlsx-PXD052890_-_sup-Unnamed_16
Genes (2303): A2M, AAMP, AAR2, AARS1, AARSD1, AASDHPPT, ABCE1, ABCF1, ABHD14B, ABLIM1, ABRAXAS2, ACAA2, ACACA, ACADVL, ACAT1, ACAT2, ACBD3, ACIN1, ACLY, ACO1, ACO2, ACOT2, ACOT7, ACP1, ACP2, ACTA1, ACTG1, ACTL6A, ACTN1, ACTN4, ACTR10, ACTR1A, ACTR2, ACTR3, ACY1, ACYP1, ADA, ADAM10, ADAM12, ADAM15, ADAM9, ADAMTS1, ADAR, ADD1, ADD3, ADGRG6, ADH5, ADISSP, ADK, ADNP, ADPRS, ADRM1, ADSL, ADSS2, AFP, AGFG1, AGL, AGO1, AGO2, AGRN, AHCTF1, AHCY, AHCYL1, AHNAK, AHNAK2, AHSA1, AIDA, AIFM1, AIMP1, AIMP2, AIP, AK1, AK2, AKAP12, AKAP13, AKAP8, AKAP8L, AKR1A1, AKR1B1, AKR1C2, AKR1C3, AKR7A2, AKT1S1, ALB, ALCAM, ALDH16A1, ALDH18A1, ALDH7A1, ALDH9A1, ALDOA, ALDOC, ALYREF, AMIGO2, AMPD2, AMY1A, ANAPC1, ANAPC7, ANK3, ANKFY1, ANOS1, ANP32A, ANP32B, ANP32E, ANXA1, ANXA2, ANXA3, ANXA5, ANXA6, AP1B1, AP1G1, AP1M1, AP2A1, AP2A2, AP2B1, AP2M1, AP2S1, AP3B1, AP3D1, AP3M1, APEH, APEX1, API5, APIP, APLP2, APOB, APOE, APP, APPL1, APRT, AQR, ARB2A, ARCN1, ARF1, ARF3, ARF4, ARFGAP1, ARFGAP2, ARHGAP1, ARHGAP17, ARHGAP18, ARHGDIA, ARHGEF7, ARID1A, ARID1B, ARIH1, ARIH2, ARL3, ARMH3, ARPC1A, ARPC1B, ARPC2, ARPC3, ARPC4, ARPC5, ARPC5L, ASAH1, ASCC1, ASF1A, ASL, ASNS, ASPH, ASRGL1, ASS1, ATG16L1, ATG3, ATG7, ATIC, ATOX1, ATP1A1, ATP5F1A, ATP5F1B, ATP5F1D, ATP6AP1, ATP6AP2, ATP6V1A, ATP6V1B2, ATP6V1C1, ATP6V1D, ATP6V1E1, ATP6V1H, ATRN, ATRX, ATXN10, ATXN2L, AXL, B2M, B3GAT3, B4GALT1, B4GALT5, BABAM1, BABAM2, BAG1, BAG2, BAG3, BAIAP2, BANF1, BASP1, BCAM, BCAS2, BCAT1, BCAT2, BCCIP, BCL2L13, BCLAF1, BIN1, BKGD, BLMH, BLVRA, BLVRB, BMP1, BMP6, BMS1, BOD1L1, BOLA2, BOP1, BORCS6, BPNT1, BRCC3, BRD2, BRIX1, BROX, BSG, BTD, BTF3, BTF3L4, BUB3, BUD31, BYSL, BZW1, BZW2, C11orf68, C12orf43, C1QBP, C1R, C1S, C3, C4A, C5, CA12, CA13, CA2, CAB39, CACYBP, CAD, CALD1, CALM1, CALR, CALU, CAND1, CANT1, CANX, CAP1, CAP2, CAPG, CAPN1, CAPN2, CAPNS1, CAPRIN1, CAPZA1, CAPZA2, CAPZB, CARHSP1, CARM1, CARMIL1, CARS1, CASK, CAST, CAT, CAVIN1, CBFB, CBR1, CBR3, CBS, CBX1, CBX3, CBX5, CCAR2, CCDC124, CCDC25, CCDC6, CCDC80, CCDC86, CCDC9, CCN1, CCN2, CCN5, CCNK, CCT2, CCT3, CCT4, CCT5, CCT6A, CCT7, CCT8, CD109, CD2AP, CD2BP2, CD44, CD55, CD59, CD63, CD9, CDA, CDC27, CDC37, CDC40, CDC42, CDC42BPB, CDC5L, CDC73, CDCP1, CDH13, CDH2, CDK1, CDK2, CDK4, CDK6, CDKN2AIP, CDV3, CDYL, CFD, CFDP1, CFH, CFL1, CFL2, CGA, CHAC2, CHAF1B, CHCHD4, CHD4, CHID1, CHLSN, CHM, CHORDC1, CHST12, CHST14, CHST3, CHTOP, CIAO1, CIAPIN1, CIRBP, CKAP5, CKB, CKS1B, CLASP1, CLASP2, CLEC3B, CLIC1, CLIC4, CLINT1, CLIP1, CLNS1A, CLSTN1, CLTA, CLTC, CLU, CMAS, CMBL, CMPK1, CNBP, CNDP2, CNN2, CNN3, CNOT1, CNOT12, CNOT3, CNP, CNPY2, CNTN1, COASY, COCH, COIL, COL12A1, COL14A1, COL15A1, COL1A1, COL1A2, COL3A1, COL4A1, COL4A2, COL5A1, COL6A1, COL7A1, COLGALT1, COMP, COPA, COPB1, COPB2, COPE, COPG1, COPG2, COPS2, COPS3, COPS4, COPS5, COPS6, COPS7A, COPS7B, COPS8, COPZ1, CORO1B, CORO1C, COTL1, CPA4, CPE, CPNE1, CPOX, CPPED1, CPS1, CPSF1, CPSF3, CPSF6, CPSF7, CPVL, CRABP2, CRIM1, CRIP2, CRK, CRKL, CRLF1, CRTAP, CRYZ, CS, CSDE1, CSE1L, CSNK1A1, CSNK2A1, CSNK2A2, CSNK2B, CSPG4, CSRP1, CSRP2, CST3, CSTB, CSTF1, CSTF2, CSTF3, CTBP2, CTH, CTNNA1, CTNNB1, CTNNBL1, CTPS1, CTPS2, CTR9, CTSA, CTSB, CTSC, CTSD, CTSF, CTSL, CTSZ, CTTN, CUL1, CUL2, CUL3, CUL4A, CUL4B, CUL5, CUTA, CUTC, CWC27, CWF19L1, CYCS, CYFIP1, CYRIB, CZIB, DAB2, DAG1, DARS1, DAZAP1, DBI, DBN1, DBNL, DBR1, DCAF7, DCBLD1, DCPS, DCTD, DCTN1, DCTN2, DCTN4, DCTN6, DCTPP1, DCUN1D1, DCXR, DDAH1, DDAH2, DDB1, DDB2, DDI2, DDT, DDX1, DDX17, DDX18, DDX19A, DDX21, DDX23, DDX24, DDX27, DDX39B, DDX3X, DDX42, DDX46, DDX47, DDX5, DDX6, DEK, DENR, DERA, DHPS, DHX15, DHX16, DHX29, DHX36, DHX38, DHX8, DHX9, DIAPH1, DIDO1, DIP2B, DIS3, DKC1, DLD, DLG1, DNAJA1, DNAJA2, DNAJB1, DNAJB11, DNAJB4, DNAJC10, DNAJC13, DNAJC21, DNAJC7, DNAJC8, DNAJC9, DNASE2, DNM1, DNM1L, DNM2, DNMT1, DNPEP, DPCD, DPF2, DPP3, DPP7, DPP9, DPYD, DPYSL2, DPYSL3, DR1, DRG1, DSG2, DST, DSTN, DTD1, DUSP3, DUT, DYNC1H1, DYNC1I2, DYNC1LI1, DYNC1LI2, DYNLL1, DYNLRB1, DYNLT1, EAPP, EBNA1BP2, ECE1, ECH1, ECHDC1, ECHS1, ECI1, ECM1, ECPAS, EDF1, EDIL3, EEA1, EEF1A1, EEF1A2, EEF1B2, EEF1D, EEF1E1, EEF1G, EEF2, EFEMP1, EFHD2, EFNA5, EFTUD2, EGFR, EHBP1L1, EHD1, EHD2, EHD4, EIF1AD, EIF1AX, EIF1B, EIF2A, EIF2B1, EIF2B2, EIF2B3, EIF2B4, EIF2B5, EIF2S1, EIF2S2, EIF2S3, EIF3A, EIF3B, EIF3C, EIF3D, EIF3E, EIF3F, EIF3G, EIF3H, EIF3I, EIF3J, EIF3K, EIF3L, EIF3M, EIF4A1, EIF4A2, EIF4A3, EIF4B, EIF4E, EIF4E2, EIF4G1, EIF4H, EIF5, EIF5A, EIF5B, EIF6, EIPR1, ELAC2, ELAVL1, ELMO2, ELOB, ELOC, ELP1, ELP2, ELP3, EMD, EMG1, EML2, EML4, ENAH, ENO1, ENO2, ENO3, ENOPH1, ENOSF1, EPB41L2, EPDR1, EPHA7, EPHB2, EPN1, EPPK1, EPRS1, EPS15, EPS15L1, ERAP1, ERH, ERO1A, ERP29, ERP44, ESD, ETF1, ETFA, ETFB, EWSR1, EXOSC1, EXOSC10, EXOSC2, EXOSC4, EXOSC5, EXOSC6, EXOSC7, EXOSC8, EXOSC9, EXT1, EXTL2, EZR, F10, F2, F5, FABP5, FAF1, FAH, FAHD1, FAM120A, FAM50A, FARSA, FARSB, FASN, FAT1, FAT4, FBL, FBLN1, FBLN5, FBN1, FBN2, FBXL18, FBXO22, FDPS, FEN1, FERMT2, FH, FHL1, FHL2, FHL3, FIP1L1, FKBP10, FKBP1A, FKBP2, FKBP3, FKBP4, FKBP5, FKBP9, FLAD1, FLII, FLNA, FLNB, FLNC, FLOT1, FMOD, FMR1, FN1, FN3K, FN3KRP, FNBP1L, FNBP4, FNTA, FOCAD, FOLR1, FRAS1, FSCN1, FST, FSTL1, FSTL3, FSTL4, FTH1, FTL, FTO, FTSJ3, FUBP1, FUBP3, FUCA1, FUCA2, FUS, FXN, FXR1, G3BP1, G3BP2, G6PD, GAA, GABARAP, GALM, GALNS, GALNT1, GALNT10, GALNT2, GALNT7, GANAB, GAPDH, GAPVD1, GAR1, GART, GAS1, GATD3, GBA1, GBE1, GBP1, GC, GCHFR, GCLC, GCLM, GCN1, GCSH, GDF15, GDI1, GDI2, GEMIN5, GEMIN6, GET3, GFPT1, GFUS, GGCT, GGH, GIGYF2, GINS1, GINS3, GINS4, GLA, GLB1, GLG1, GLO1, GLOD4, GLRX3, GLS, GLUD1, GLUL, GM2A, GMFB, GMPPA, GMPPB, GMPR2, GMPS, GNAI2, GNAI3, GNAS, GNB2, GNE, GNL1, GNPDA1, GNPDA2, GNPNAT1, GNPTG, GNS, GOLIM4, GOLM1, GOLPH3, GORASP2, GOT1, GOT2, GPALPP1, GPATCH4, GPC1, GPC5, GPHN, GPI, GPRC5A, GPS1, GRB2, GRHPR, GRN, GRWD1, GSK3A, GSK3B, GSN, GSPT1, GSR, GSS, GSTM3, GSTO1, GSTP1, GTF2F1, GTF2F2, GTF2I, GTF3C4, GTPBP4, GUSB, GYG1, H1-10, H1-4, H1-5, H2AC21, H2AZ1, H2BC5, H3-7, H3C15, H4C1, HADH, HAGH, HARS1, HAT1, HBA1, HBB, HBS1L, HCFC1, HDAC1, HDAC2, HDGF, HDGFL2, HDGFL3, HDLBP, HEBP1, HEBP2, HEXA, HEXB, HEXIM1, HGFAC, HGS, HIBCH, HIF1AN, HIKESHI, HINT1, HIRIP3, HK1, HLA-A, HLA-B, HLA-C, HMBS, HMGA1, HMGB1, HMGB2, HMGB3, HMGCS1, HMGN1, HMGN2, HMGN5, HMOX2, HNRNPA0, HNRNPA1, HNRNPA2B1, HNRNPA3, HNRNPAB, HNRNPC, HNRNPD, HNRNPDL, HNRNPF, HNRNPH1, HNRNPK, HNRNPL, HNRNPM, HNRNPR, HNRNPU, HNRNPUL1, HNRNPUL2, HP1BP3, HPCAL1, HPDL, HPRT1, HRNR, HS6ST2, HSD17B10, HSD17B4, HSP90AA1, HSP90AB1, HSP90B1, HSPA13, HSPA1A, HSPA4, HSPA4L, HSPA5, HSPA8, HSPA9, HSPB1, HSPBP1, HSPD1, HSPE1, HSPG2, HSPH1, HTATIP2, HTATSF1, HTRA1, HUWE1, HYOU1, HYPK, IAH1, IARS1, IDE, IDH1, IDI1, IFI30, IFI35, IFRD1, IFT25, IGBP1, IGF2BP1, IGF2R, IGFBP2, IGFBP3, IGFBP4, IGFBP5, IGFBP6, IGFBP7, IGSF10, IK, IL1RAP, IL6ST, ILF2, ILF3, ILK, ILKAP, IMPA1, IMPA2, IMPDH1, IMPDH2, INPP1, INPPL1, INTS14, IPO11, IPO5, IPO7, IPO9, IQGAP1, IRF2BP2, IRGQ, ISG15, ISOC1, ITGA3, ITGA5, ITGB1, ITIH1, ITIH2, ITIH3, ITIH4, ITPRID2, IWS1, JPT1, JUP, KANK2, KARS1, KCMF1, KCTD12, KDM1A, KHDRBS1, KHSRP, KIF11, KIF2A, KIF5B, KIFBP, KLC1, KPNA1, KPNA2, KPNA3, KPNA4, KPNB1, KRI1, KRT1, KRT10, KRT14, KRT16, KRT17, KRT18, KRT2, KRT5, KRT6A, KRT7, KRT8, KRT9, KTN1, KYAT1, KYAT3, KYNU, L1CAM, L3HYPDH, LACTB2, LAMA1, LAMA4, LAMA5, LAMB1, LAMB2, LAMC1, LAMP1, LAMP2, LAMTOR3, LAMTOR5, LANCL1, LANCL2, LAP3, LARP1, LARP7, LARS1, LASP1, LCMT1, LDHA, LDHB, LDLR, LEMD3, LEO1, LGALS1, LGALS3, LGALS3BP, LGMN, LIG1, LIMA1, LIMCH1, LIMS1, LIN7C, LIPA, LMAN1, LMAN2, LMNA, LMNB1, LMNB2, LMO7, LNPEP, LONP1, LOX, LOXL2, LPL, LPP, LRBA, LRP1, LRP6, LRRC47, LRRFIP1, LSM12, LSM2, LSM7, LTA4H, LTBP1, LTBP2, LTBP3, LTBP4, LTF, LUC7L, LUC7L2, LUC7L3, LUM, LUZP1, LXN, LYAR, LYPLA1, LYPLA2, LYPLAL1, LZIC, LZTFL1, MACF1, MACROH2A1, MAGOH, MAN1A1, MAN2A1, MAN2B1, MANBA, MANF, MAP1B, MAP1LC3B2, MAP1S, MAP2, MAP2K1, MAP4, MAP7, MAP7D1, MAPK1, MAPK14, MAPK3, MAPK9, MAPRE1, MARCKS, MAT2A, MAT2B, MATN2, MATR3, MAVS, MAZ, MBNL1, MBTPS1, MCAM, MCM2, MCM3, MCM4, MCM5, MCM6, MCM7, MCMBP, MCTS1, MDC1, MDH1, MDH2, MDK, ME1, ME2, MEMO1, MESD, MET, METAP2, METTL1, METTL3, METTL5, MFAP1, MFAP2, MGAT2, MGAT5, MGLL, MIF, MINPP1, MISP, MKI67, MMP2, MMS19, MOB1B, MON2, MORF4L2, MOV10, MPRIP, MPST, MRC2, MRI1, MRPL12, MRTO4, MSH2, MSH6, MSI2, MSLN, MSN, MTA1, MTA2, MTAP, MTDH, MTHFD1, MTHFS, MTMR12, MTMR2, MTPN, MTREX, MTRR, MUC16, MYBBP1A, MYDGF, MYG1, MYH9, MYL12B, MYL6, MYO18A, MYO1C, MYO1E, MYOF, NAA10, NAA15, NAA20, NAA25, NAA38, NAA50, NACA, NADSYN1, NAE1, NAGK, NAGLU, NAMPT, NANS, NAP1L1, NAP1L4, NAPA, NAPRT, NARS1, NASP, NAT10, NAXE, NCBP1, NCBP2, NCBP3, NCK1, NCKAP1, NCOA5, NCR3LG1, NDRG1, NDRG3, NECAP1, NECAP2, NECTIN2, NEDD4, NEDD8-MDP1, NEGR1, NELFE, NELL2, NENF, NES, NEU1, NFIC, NFYC, NHERF1, NHERF2, NHP2, NIBAN1, NIBAN2, NID1, NIF3L1, NIP7, NIT1, NIT2, NLE1, NLN, NMD3, NME1, NME2, NME3, NMI, NMT1, NNMT, NOC2L, NOLC1, NOMO3, NONO, NOP14, NOP2, NOP56, NOP58, NOTCH2, NPC2, NPEPL1, NPEPPS, NPLOC4, NPM1, NPM3, NPR3, NPTX1, NQO1, NQO2, NR2C2AP, NRAS, NRDC, NRP1, NSF, NSFL1C, NSUN2, NT5C, NT5C2, NT5DC1, NUCB1, NUCB2, NUCKS1, NUCLEOLIN, NUDC, NUDCD1, NUDT1, NUDT21, NUDT3, NUDT5, NUDT9, NUFIP2, NUMA1, NUP107, NUP153, NUP214, NUP37, NUP43, NUP50, NUP54, NUP62, NUP85, NUP88, NUP93, NUSAP1, NUTF2, OGFOD1, OGT, OLA1, OLFM1, OLFML2A, OPA1, OSBP, OSGEP, OSMR, OSTF1, OTUB1, OTULIN, OXCT1, OXSR1, P3H1, P4HA1, P4HB, PA2G4, PABPC1, PABPC4, PABPN1, PACSIN2, PACSIN3, PAF1, PAFAH1B1, PAFAH1B2, PAFAH1B3, PAICS, PAIP1, PAK2, PALLD, PAM, PAPOLA, PAPPA, PAPSS1, PAPSS2, PARG, PARK7, PARP1, PARVA, PAWR, PAXX, PBDC1, PCBD1, PCBP1, PCBP2, PCID2, PCK2, PCMT1, PCNA, PCNP, PCOLCE, PCOLCE2, PCSK9, PDAP1, PDCD10, PDCD4, PDCD5, PDCD6, PDCD6IP, PDCL3, PDE12, PDE4D, PDGFC, PDGFRL, PDIA3, PDIA4, PDIA6, PDLIM1, PDLIM5, PDLIM7, PDS5B, PDXK, PDXP, PEBP1, PELP1, PEPD, PFAS, PFDN1, PFDN2, PFDN5, PFKL, PFKM, PFKP, PFN1, PFN2, PGAM1, PGD, PGK1, PGLS, PGM1, PGM2, PGM2L1, PGM3, PGP, PGRMC2, PHACTR4, PHAX, PHF14, PHF3, PHF5A, PHF6, PHGDH, PHPT1, PICALM, PIN1, PIN4, PIR, PITHD1, PITPNA, PITPNB, PKM, PLA2G15, PLA2G4A, PLAA, PLAUR, PLBD2, PLCB3, PLCG1, PLD3, PLEC, PLG, PLIN3, PLOD1, PLOD2, PLOD3, PLPBP, PLRG1, PLS1, PLS3, PLTP, PLXDC2, PLXNB2, PMM2, PNP, PNPO, PODXL2, POFUT1, POLA1, POLD1, POLDIP2, POLR1A, POLR1C, POLR1F, POLR1G, POLR2A, POLR2B, POLR2E, POLR2G, POLR2H, POLR3F, POP1, POSTN, POTEJ, PPA1, PPA2, PPAT, PPCS, PPIA, PPIB, PPIC, PPID, PPIE, PPIF, PPIH, PPIL1, PPIL3, PPIL4, PPL, PPM1A, PPM1G, PPME1, PPP1CA, PPP1CB, PPP1CC, PPP1R10, PPP1R12A, PPP1R13L, PPP1R18, PPP1R2, PPP1R7, PPP1R8, PPP2CB, PPP2R1A, PPP2R2A, PPP2R5D, PPP3CA, PPP4C, PPP4R2, PPP4R3A, PPP5C, PPP6C, PPP6R3, PPT1, PPT2, PPWD1, PQBP1, PRCC, PRCP, PRDX1, PRDX2, PRDX3, PRDX4, PRDX5, PRDX6, PREP, PREPL, PRIM1, PRKACA, PRKAR1A, PRKAR2A, PRKCSH, PRKDC, PRMT1, PRMT3, PRMT5, PRNP, PROCR, PROS1, PRP4K, PRPF19, PRPF3, PRPF4, PRPF40A, PRPF8, PRPS1, PRPSAP2, PRRC1, PRRC2A, PRRC2C, PRSS23, PSAP, PSAT1, PSIP1, PSMA1, PSMA2, PSMA3, PSMA4, PSMA5, PSMA6, PSMA7, PSMB1, PSMB2, PSMB3, PSMB4, PSMB5, PSMB6, PSMB7, PSMB8, PSMC1, PSMC2, PSMC3, PSMC4, PSMC5, PSMC6, PSMD1, PSMD10, PSMD11, PSMD12, PSMD13, PSMD14, PSMD2, PSMD3, PSMD4, PSMD5, PSMD6, PSMD7, PSMD8, PSMD9, PSME1, PSME2, PSME3, PSME3IP1, PSMG1, PSMG2, PSMG3, PSPC1, PSPH, PTBP1, PTGES2, PTGES3, PTGFRN, PTGR1, PTK2, PTK7, PTP4A1, PTPA, PTPN11, PTPN23, PTPRD, PTPRF, PTPRJ, PTPRK, PTPRM, PTPRS, PTS, PUF60, PUM3, PURA, PURB, PUS7, PVR, PWP1, PXDN, PXN, PYCR1, PYCR2, PYCR3, PYGB, PYGL, PYM1, QDPR, QSOX1, QSOX2, QTRT1, RAB11B, RAB14, RAB21, RAB2A, RAB34, RAB35, RAB3GAP2, RAB5C, RAB7A, RABEPK, RABGAP1, RABGGTA, RABGGTB, RAC1, RACK1, RAD21, RAD23A, RAD23B, RAD50, RAE1, RAI14, RALA, RALY, RAN, RANBP1, RANBP2, RANBP3, RANGAP1, RANGRF, RAP1B, RAP1GDS1, RAP2C, RARS1, RBBP4, RBBP5, RBBP7, RBM10, RBM12, RBM14, RBM17, RBM25, RBM3, RBM39, RBM8A, RBMX, RBP4, RBPJ, RCC1, RCC2, RCN1, RCN2, RDX, RECQL, RELA, REXO2, RHEB, RHOA, RIF1, RMDN1, RMDN3, RNASET2, RNF113A, RNF25, RNH1, RNMT, RNPEP, RNPS1, RO60, ROBO1, ROCK1, ROCK2, RP2, RPA1, RPA2, RPAP3, RPE, RPF2, RPL10, RPL10A, RPL11, RPL12, RPL13, RPL13A, RPL14, RPL15, RPL17, RPL18, RPL18A, RPL19, RPL21, RPL22, RPL23, RPL23A, RPL24, RPL26, RPL27, RPL27A, RPL28, RPL3, RPL30, RPL31, RPL32, RPL35, RPL35A, RPL36, RPL36A, RPL4, RPL5, RPL6, RPL7, RPL7A, RPL8, RPL9, RPLP0, RPLP1, RPLP2, RPP30, RPP40, RPRD1B, RPRD2, RPS10, RPS11, RPS12, RPS13, RPS14, RPS15, RPS15A, RPS16, RPS17, RPS18, RPS19, RPS2, RPS20, RPS21, RPS23, RPS24, RPS25, RPS26, RPS27, RPS27A, RPS28, RPS3, RPS3A, RPS4X, RPS5, RPS6, RPS7, RPS8, RPS9, RPSA, RPUSD2, RRBP1, RRM1, RRM2, RRP15, RRP9, RSF1, RSL1D1, RSU1, RTCB, RTF1, RTF2, RTRAF, RUVBL1, RUVBL2, RWDD1, S100A10, S100A13, S100A16, S100A4, SAAL1, SAE1, SAFB, SAFB2, SAMHD1, SAP30BP, SAR1B, SARNP, SART1, SART3, SBDS, SCAF11, SCAF4, SCFD1, SCP2, SCPEP1, SCRIB, SCRN2, SCRN3, SCYL1, SDC2, SDC4, SDCBP, SDF4, SDHA, SEC13, SEC16A, SEC22B, SEC23A, SEC23B, SEC23IP, SEC24A, SEC24C, SEC31A, SEH1L, SELENBP1, SEMA3A, SEMA3B, SEMA3C, SEMA3F, SEPHS1, SERBP1, SERPINA7, SERPINB1, SERPINB5, SERPINB6, SERPINB8, SERPINB9, SERPINC1, SERPIND1, SERPINE1, SERPINE2, SERPINF1, SERPINF2, SERPINH1, SERPINI1, SET, SETD3, SETD7, SF1, SF3A1, SF3A2, SF3A3, SF3B1, SF3B2, SF3B3, SF3B4, SF3B5, SFN, SFPQ, SGSH, SGTA, SH2D4A, SH3BGRL, SH3GL1, SH3KBP1, SHC1, SHMT1, SHMT2, SHOC2, SHPK, SHTN1, SIAE, SIN3A, SKIC8, SKP1, SLC16A1, SLC16A3, SLC1A5, SLC2A1, SLC38A2, SLC39A10, SLC39A14, SLC3A2, SLC7A5, SLITRK5, SLK, SLPI, SLTM, SMAD4, SMAP1, SMARCA2, SMARCA4, SMARCA5, SMARCB1, SMARCC1, SMARCC2, SMARCD1, SMARCE1, SMC1A, SMC2, SMC3, SMC4, SMNDC1, SMOC1, SMS, SMU1, SMYD5, SNAP23, SNCA, SNCG, SND1, SNRNP200, SNRNP40, SNRNP70, SNRPA, SNRPA1, SNRPB, SNRPB2, SNRPD1, SNRPD2, SNRPD3, SNRPE, SNRPF, SNU13, SNW1, SNX1, SNX12, SNX2, SNX27, SNX5, SNX6, SNX9, SOD1, SOD2, SORBS2, SORBS3, SORD, SORT1, SPAG7, SPAG9, SPATS2, SPECC1, SPG21, SPIN1, SPOCK1, SPR, SPTAN1, SPTBN1, SPTBN2, SQSTM1, SRI, SRM, SRP14, SRP54, SRP68, SRP72, SRP9, SRPK1, SRPK2, SRRM1, SRRM2, SRRT, SRSF1, SRSF10, SRSF11, SRSF2, SRSF3, SRSF4, SRSF5, SRSF6, SRSF7, SRSF9, SRXN1, SSB, SSBP1, SSRP1, ST13, ST3GAL1, STAG2, STAM, STC2, STIP1, STK24, STMN1, STOM, STRAP, STRBP, STRN, STXBP1, STXBP3, STXBP5, SUB1, SUGT1, SULF2, SUMF2, SUMO1, SUPT16H, SUPT5H, SUPT6H, SUSD5, SVIL, SWAP70, SYMPK, SYNCRIP, TAB1, TAF15, TAGLN, TAGLN2, TALDO1, TARS1, TATDN1, TBCA, TBCB, TBCD, TBCE, TBL1XR1, TCEA1, TCEAL4, TCERG1, TCOF1, TCP1, TES, TFG, TFPI, TFRC, TGFB1, TGFB2, TGFBI, TGM2, THBS1, THBS4, THG1L, THOC2, THOC3, THOC6, THOP1, THRAP3, THSD4, THUMPD1, THYN1, TIA1, TIAL1, TIGAR, TIMP1, TIMP2, TIPRL, TJP1, TKFC, TKT, TLE3, TLL1, TLN1, TMEM132A, TMEM237, TMOD3, TMPO, TNFRSF11B, TNPO1, TNPO3, TOMM34, TOMM70, TOP1, TOP2A, TOP2B, TOR1AIP1, TOR1B, TOX4, TP53BP1, TP53I3, TPD52, TPD52L2, TPI1, TPM1, TPM2, TPM3, TPM4, TPMT, TPP1, TPP2, TPR, TPRKB, TPT1, TRA2A, TRA2B, TRAP1, TRIM16, TRIM25, TRIM28, TRIO, TRIP10, TRIP13, TRIP6, TRIR, TRMT1, TRMT6, TRNT1, TSKU, TSLIG1, TSLIG3A, TSLIG3B, TSN, TSNAX, TTC1, TTC38, TTC39C, TTLL12, TUBA1A, TUBA1C, TUBA4A, TUBB, TUBB3, TUBB4B, TUBB6, TUBG1, TUFM, TWF1, TWF2, TXLNA, TXN, TXNDC12, TXNDC16, TXNDC17, TXNDC5, TXNL1, TXNRD1, TYMP, TYMS, U2AF1, U2AF2, UAP1, UBA1, UBA2, UBA3, UBA5, UBAP2, UBAP2L, UBE2A, UBE2D3, UBE2E3, UBE2G1, UBE2H, UBE2I, UBE2K, UBE2L3, UBE2M, UBE2N, UBE2R2, UBE2S, UBE2T, UBE2V1, UBE2V2, UBE2Z, UBE4B, UBFD1, UBL4A, UBL7, UBLCP1, UBQLN1, UBQLN2, UBQLN4, UBR1, UBR4, UBR7, UBTF, UBXN1, UBXN7, UCHL3, UCHL5, UFC1, UFD1, UFM1, UGDH, UGGT1, UGP2, ULBP2, UNC45A, UNG, UPF1, UPF3B, URI1, UROD, USO1, USP10, USP13, USP14, USP15, USP24, USP39, USP5, USP7, USP8, USP9X, UTP25, UXS1, VAMP7, VAPA, VAPB, VARS1, VASN, VASP, VAT1, VBP1, VCL, VCP, VEGFA, VIM, VIRMA, VPS13C, VPS26A, VPS29, VPS35, VPS45, VPS4B, VRK1, VTA1, VTN, WARS1, WASF2, WASHC4, WASHC5, WASL, WBP11, WBP2, WBP4, WDFY1, WDHD1, WDR1, WDR12, WDR18, WDR36, WDR4, WDR43, WDR44, WDR48, WDR5, WDR70, WDR77, WDR82, WDR89, WNK1, WNT5A, WRAP53, XPNPEP1, XPO1, XPO4, XPO5, XPO6, XPO7, XPOT, XRCC4, XRCC5, XRCC6, XRN2, YARS1, YBX1, YBX3, YKT6, YLPM1, YTHDF2, YTHDF3, YWHAB, YWHAE, YWHAG, YWHAH, YWHAQ, YWHAZ, ZC3H14, ZC3H15, ZC3H18, ZC3H4, ZC3HAV1, ZC3HAV1L, ZFP91, ZFR, ZNF207, ZNF428, ZNF598, ZNF622, ZNRD2, ZPR1, ZRANB2, ZWILCH, ZYX

Column: 41467_2025_59283_MOESM3_ESM.xlsx-PXD052954_-_CvpB_sup-Unnamed_30
Genes (1205): A2M, AARS1, ABCE1, ABHD14B, ABRACL, ACBD3, ACIN1, ACLY, ACP3, ACP5, ACTA1, ACTG1, ACTL6A, ACTN1, ACTN4, ACTR1A, ACTR2, ACTR3, ACY1, ADAM10, ADAM9, ADAMDEC1, ADH5, ADK, ADSL, ADSS2, AFP, AGRN, AGT, AHCY, AHNAK, AHSA1, AHSG, AIFM1, AIMP1, AIP, AK2, AKR1A1, AKR1B1, AKR7A2, ALAD, ALB, ALCAM, ALDH16A1, ALDH9A1, ALDOA, ALDOC, ALYREF, AMPD2, AMY1B, ANP32A, ANP32B, ANPEP, ANXA1, ANXA11, ANXA2, ANXA4, ANXA5, AP1B1, AP1G1, AP1M1, AP2A1, AP2B1, AP2M1, AP3B1, AP3D1, APEH, APEX1, API5, APLP2, APOB, APOBR, APOC2, APOE, APP, APRT, ARCN1, ARF3, ARF4, ARHGAP1, ARHGAP18, ARHGAP4, ARHGDIA, ARHGDIB, ARHGEF2, ARPC1A, ARPC1B, ARPC2, ARPC3, ARPC4, ARPC5, ARPC5L, ARSA, ARSB, ASAH1, ASL, ASS1, ATIC, ATOX1, ATP1A1, ATP6AP1, ATP6AP2, ATP6V1A, ATP6V1B2, ATP6V1C1, ATP6V1D, ATP6V1E1, ATP6V1H, ATRN, AZU1, B2M, B3GAT3, B4GALT1, B4GAT1, BCAT1, BIN1, BIN2, BKGD, BLMH, BLVRB, BMP1, BMP8B, BPNT1, BROX, BSG, BST1, BTF3L4, BUB3, BZW2, C3, C4A, C7, CA2, CAB39, CACNA2D1, CACYBP, CALM1, CALR, CALU, CAMK1, CAND1, CANT1, CANX, CAP1, CAP2, CAPG, CAPN1, CAPN2, CAPNS1, CAPRIN1, CAPZA1, CAPZA2, CAPZB, CARS1, CAT, CBFB, CBL, CBR1, CBX3, CBX5, CCL3L3, CCT2, CCT3, CCT4, CCT5, CCT6A, CCT7, CCT8, CD109, CD14, CD276, CD2AP, CD300A, CD33, CD36, CD44, CD55, CD81, CD82, CDC37, CDC42, CDH13, CDH5, CDK6, CDON, CDV3, CELF2, CES1, CFD, CFL1, CFP, CHI3L1, CHIT1, CHORDC1, CHST11, CHST14, CLEC11A, CLEC3B, CLIC1, CLIC4, CLINT1, CLN5, CLSTN1, CLSTN2, CLSTN3, CLTC, CMAS, CMPK1, CNDP2, CNN2, CNPY2, CNPY3, CNTN1, COL11A1, COL1A1, COL1A2, COL2A1, COL3A1, COL5A1, COL6A1, COL6A2, COL6A3, COMP, COPA, COPB1, COPB2, COPE, COPG1, COPS2, COPS4, COPS5, COPS6, CORO1A, CORO1B, CORO1C, CORO7, COTL1, CP, CPD, CPE, CPNE1, CPPED1, CPQ, CPSF6, CPVL, CREG1, CRIP1, CRISPLD1, CRK, CRKL, CSE1L, CSF1, CSF1R, CSK, CSN1S1, CSRP1, CST3, CSTB, CSTF2, CSTF3, CTPS1, CTSA, CTSB, CTSC, CTSD, CTSH, CTSL, CTSS, CTSW, CTSZ, CUL1, CUTA, CXCL8, CYFIP1, CYRIB, CZIB, DAG1, DARS1, DBI, DBN1, DBNL, DCAF8, DCPH1, DCPS, DCTN1, DCTN2, DDAH2, DDB1, DDT, DDX1, DDX17, DDX39B, DDX42, DDX6, DERA, DHX15, DHX9, DIAPH1, DLD, DNAJB11, DNAJC8, DNASE2, DNM1L, DNM2, DNPEP, DNPH1, DPP3, DPP7, DPYSL2, DSC2, DSTN, DUSP3, DUT, DYNC1H1, ECHDC1, ECM1, EDF1, EEA1, EEF1A1, EEF1B2, EEF1D, EEF1G, EEF2, EFEMP1, EFHD2, EFTUD2, EHD1, EHD4, EIF2A, EIF2B1, EIF2S1, EIF2S2, EIF2S3, EIF3A, EIF3B, EIF3C, EIF3D, EIF3E, EIF3F, EIF3G, EIF3H, EIF3I, EIF3J, EIF3K, EIF3L, EIF3M, EIF4A1, EIF4A2, EIF4A3, EIF4E, EIF4G1, EIF4G2, EIF4H, EIF5, EIF5A, EIF5B, EIF6, ELAVL1, EMILIN2, ENG, ENO1, ENOPH1, EPRS1, EPS15, ERAP1, ERP29, ERP44, ESD, ESYT1, ETF1, ETHE1, EVL, EWSR1, EZR, F2, F5, FABP5, FAF1, FAH, FAM20C, FARSB, FASN, FAT1, FBLN1, FCGRT, FDPS, FERMT3, FH, FHL1, FKBP1A, FKBP2, FKBP3, FKBP4, FLNB, FMOD, FN1, FSCN1, FTL, FUBP1, FUCA1, FUCA2, FUS, FUT8, G3BP1, G3BP2, G6PD, GAA, GALM, GALNS, GALNT2, GANAB, GAPDH, GARS1, GART, GBA1, GBE1, GC, GCLC, GCLM, GDF15, GDI1, GDI2, GFPT1, GFUS, GGACT, GGCT, GGH, GLA, GLB1, GLG1, GLO1, GLOD4, GLRX3, GM2A, GMFG, GMPS, GNAI2, GNAI3, GNB1, GNPDA1, GNPTG, GNS, GOT2, GPC1, GPC3, GPC4, GPI, GPNMB, GPX1, GRB2, GRHPR, GRN, GSN, GSPT1, GSR, GSS, GSTO1, GSTP1, GUSB, GYG1, H1-5, H2AC20, H2AC21, H2AZ1, H2BC14, H3-7, H3C13, H4C16, H6PD, HAGH, HARS1, HAVCR2, HBA2, HBD, HCLS1, HDAC2, HDGF, HDHD2, HEBP1, HEBP2, HEXA, HEXB, HGFAC, HINT1, HLA-A, HLA-B, HLA-C, HLA-E, HMBS, HMGB1, HMGB2, HMGB3, HNMT, HNRNPA0, HNRNPA1, HNRNPA2B1, HNRNPA3, HNRNPAB, HNRNPC, HNRNPD, HNRNPDL, HNRNPF, HNRNPH1, HNRNPK, HNRNPL, HNRNPM, HNRNPR, HNRNPU, HPCAL1, HPRT1, HSP90AA1, HSP90AB1, HSP90B1, HSPA13, HSPA1A, HSPA4, HSPA5, HSPA8, HSPA9, HSPB1, HSPD1, HSPE1, HSPG2, HSPH1, HUWE1, HYOU1, IARS1, ICAM1, ICOSLG, IDH1, IDI1, IDUA, IFI30, IGF2R, IGFBP2, IGFBP4, IGFBP7, IL1B, IL1RAP, IL1RN, IL4I1, ILF2, ILF3, IMPA1, IMPDH2, INPP5D, IPO5, IPO7, IQGAP1, IRGQ, ISG15, ISOC1, ITGA5, ITGAM, ITGAX, ITGB1, ITGB2, ITIH1, ITIH2, ITIH3, ITIH4, ITM2B, ITPA, KARS1, KCTD12, KHDRBS1, KHSRP, KPNB1, KRT1, KRT10, KRT14, KRT16, KRT2, KRT5, KRT6A, KRT9, KTN1, KYNU, LACTB2, LAMP1, LAMP2, LAMTOR3, LAP3, LARS1, LASP1, LCP1, LDHA, LDHB, LDLR, LFNG, LGALS1, LGALS3, LGALS3BP, LGALS9, LIMS1, LIPA, LMAN2, LMNA, LMNB1, LMNB2, LNPEP, LPL, LPXN, LRP1, LRRC47, LRRC59, LRRFIP1, LSM3, LTA4H, LTBP1, LTBP4, LTF, LUM, LYPLA1, LYZ, MACF1, MACROH2A1, MAGOH, MAN1A1, MAN1B1, MAN2A1, MAN2B1, MAN2B2, MANBA, MANF, MAP1S, MAP2K1, MAP4, MAPK1, MAPK14, MAPRE1, MAT2A, MAT2B, MB, MCTS1, MDH1, MDH2, ME1, MERTK, METAP1, METRNL, MFGE8, MGAT1, MGAT2, MICAL1, MIF, MINPP1, MMP1, MMP12, MMP14, MMP19, MMP2, MMP9, MOB1B, MPI, MRC2, MSN, MST1, MTA2, MTDH, MTHFD1, MTPN, MYDGF, MYH9, MYL12B, MYL6, NAA10, NAA15, NAA50, NACA, NAE1, NAGA, NAGK, NAGLU, NAMPT, NANS, NAP1L1, NAP1L4, NAPA, NAPRT, NARS1, NASP, NAXE, NCAM1, NCF1, NCKAP1L, NDRG1, NECTIN2, NEU1, NIBAN2, NID1, NIT1, NIT2, NME1, NME2, NMI, NMT1, NONO, NOTCH1, NPC2, NPEPPS, NPLOC4, NPM1, NQO1, NQO2, NRDC, NRP1, NSF, NSFL1C, NT5C2, NTRK1, NUCB1, NUCB2, NUCKS1, NUCLEOLIN, NUDC, NUDT21, NUDT5, NUMA1, NUTF2, OGN, OLA1, OPLAH, OSTF1, OTUB1, P4HB, PA2G4, PABPC1, PABPC4, PACSIN2, PAFAH1B1, PAICS, PAIP1, PAK2, PAM, PAPSS1, PARK7, PARP1, PBDC1, PCBD1, PCBP1, PCBP2, PCDH20, PCDHGA11, PCDHGC3, PCMT1, PCSK6, PCYT1A, PDAP1, PDCD10, PDCD6, PDCD6IP, PDGFA, PDIA3, PDIA4, PDIA6, PDLIM5, PDXK, PDXP, PEBP1, PECAM1, PEPD, PFAS, PFDN2, PFKL, PFKP, PFN1, PGAM1, PGD, PGK1, PGLS, PGLYRP2, PGM2, PGP, PHGDH, PICALM, PIGR, PIN1, PINLYP, PITHD1, PITPNA, PITPNB, PKM, PLA2G15, PLAA, PLAU, PLAUR, PLBD2, PLCG2, PLD4, PLEC, PLEK, PLG, PLIN3, PLOD1, PLOD3, PLPBP, PLRG1, PLS3, PLXDC2, PLXNA1, PLXNB2, PNP, PNPO, POSTN, PPA1, PPCS, PPIA, PPIB, PPIC, PPIE, PPIF, PPIH, PPM1A, PPM1B, PPM1G, PPME1, PPP1CA, PPP1R7, PPP2CA, PPP2R1A, PPP2R2A, PPP3CA, PPP5C, PPP6C, PPT1, PRCP, PRDX1, PRDX2, PRDX3, PRDX4, PRDX5, PRDX6, PREP, PRG2, PRKAR2A, PRKCSH, PRMT1, PRMT5, PROS1, PRPF19, PRPS1, PRRC2C, PRTN3, PSAP, PSAT1, PSMA1, PSMA2, PSMA3, PSMA4, PSMA5, PSMA6, PSMA7, PSMB1, PSMB10, PSMB2, PSMB3, PSMB4, PSMB5, PSMB6, PSMB8, PSMB9, PSMC2, PSMC3, PSMC4, PSMC5, PSMD1, PSMD11, PSMD12, PSMD13, PSMD2, PSMD3, PSMD7, PSME1, PSME2, PSME3, PSPC1, PSPH, PTBP1, PTER, PTGDS, PTGES3, PTGR1, PTPA, PTPN6, PTPRC, PTPRE, PTPRF, PTPRG, PTPRK, PTPRS, PUF60, PVR, PYGB, PYGL, PZP, QARS1, QPRT, QSOX1, RAB11B, RAB14, RAB2A, RAB5C, RAB7A, RAB8A, RAC1, RAC2, RACK1, RAD23A, RAD23B, RAN, RANBP1, RANGAP1, RAP1A, RAP1GDS1, RARS1, RASA1, RBBP4, RBM3, RBM39, RBMX, RBP4, RCC2, RCN1, RCN3, RDX, RECQL, RHOA, RHOG, RNASET2, RNH1, RNPEP, RO60, RPA1, RPL10A, RPL11, RPL12, RPL13, RPL18A, RPL22, RPL23, RPL23A, RPL24, RPL26, RPL27, RPL27A, RPL3, RPL30, RPL4, RPL5, RPL6, RPL7, RPL7A, RPL8, RPLP0, RPLP2, RPS10, RPS11, RPS12, RPS13, RPS14, RPS15A, RPS16, RPS17, RPS18, RPS19, RPS20, RPS21, RPS25, RPS27A, RPS3, RPS3A, RPS4X, RPS5, RPS6, RPS7, RPS8, RPS9, RPSA, RSU1, RTCB, RTN4, RUVBL1, S100A10, S100A11, S100A4, SAE1, SAMHD1, SARNP, SARS1, SCAMP2, SCFD1, SCG2, SCIN, SCP2, SCPEP1, SDCBP, SDF4, SEC13, SEC22B, SEC23B, SEC24C, SEC31A, SEMA7A, SEPHS1, SEPTIN11, SEPTIN2, SEPTIN6, SEPTIN7, SEPTIN9, SERBP1, SERPINA7, SERPINB1, SERPINB6, SERPINB8, SERPINC1, SERPIND1, SERPINE1, SERPINE2, SERPINF1, SERPINF2, SERPINH1, SERPINI1, SET, SF1, SF3A1, SF3A2, SF3A3, SF3B1, SF3B2, SF3B3, SFPQ, SH3BGRL, SH3BP1, SH3KBP1, SIAE, SIRPA, SKP1, SLC3A2, SMAP2, SMARCC2, SMC1A, SMC3, SMS, SND1, SNRNP200, SNRNP70, SNRPA, SNRPA1, SNRPB, SNRPD1, SNRPD2, SNRPD3, SNX2, SNX3, SNX9, SOD1, SOD2, SPAG9, SPARC, SPP1, SPTAN1, SPTBN1, SRGN, SRM, SRRM2, SRSF1, SRSF2, SRSF7, SSB, SSRP1, ST13, ST14, ST3GAL1, ST3GAL4, STC2, STIP1, STK10, STK24, STMN1, STOM, STRAP, STXBP2, SUB1, SUGT1, SUMF2, SUPT16H, SUPT5H, SWAP70, SYNCRIP, TAF15, TAGLN2, TALDO1, TARS1, TATDN1, TCERG1, TCP1, TES, TF, TFG, TFRC, TGFB1, TGFBI, THBS1, THBS4, THOP1, THUMPD1, TIE1, TIMP1, TKT, TLN1, TMOD3, TMPO, TNFRSF1A, TNPO1, TOLLIP, TOM1, TOR1B, TPD52, TPD52L2, TPI1, TPM3, TPM4, TPP1, TPP2, TPR, TPT1, TREM2, TRIM28, TSN, TSNAX, TTLL12, TUBA1C, TUBA4A, TUBB, TUBB1, TUBB4B, TWF2, TXN, TXNDC12, TXNDC17, TXNDC5, TXNL1, TXNRD1, TYMP, U2AF2, UBA1, UBA2, UBA6, UBAP2L, UBE2D3, UBE2K, UBE2L3, UBE2N, UBE2V1, UBE2V2, UBFD1, UBLCP1, UBQLN2, UBQLN4, UBR4, UFC1, UFD1, UGGT1, UGP2, ULBP2, UROD, USO1, USP14, USP5, UXS1, VAPA, VARS1, VASP, VAT1, VCL, VCP, VIM, VLDLR, VNN1, VNN2, VPS26A, VPS35, VPS4B, VSIG4, VTA1, VTN, WARS1, WDR1, WDR77, XPNPEP1, XPO1, XPOT, XRCC5, XRCC6, XYLT1, YARS1, YBX1, YKT6, YWHAB, YWHAE, YWHAG, YWHAQ, YWHAZ, ZYX
